Paper: PMC11170474
Gene lists read by software from the paper's tables and supplementary files (Rummagene). Names were converted to human gene symbols, whatever the organism studied; row order is not kept.

Column: main.nxml-Table_1-Unnamed_0
Genes (9): AFP, ALB, ASGR1, GAPDH, NANOG, POU5F1, SOX1, SOX17, SOX2
